Paper: PMC6839276
Gene lists read by software from the paper's tables and supplementary files (Rummagene). Names were converted to human gene symbols, whatever the organism studied; row order is not kept.

Column: fmed-06-00240.nxml--Gene_name
Caption: The genes that were amplified and the primers that were used are listed in **Table 1**  Primers used for quantitative PCRSDHAPTP1BCHOPATF6GRP78ET1ICAM1
Genes (7): ATF6, EDN1, ICAM1, DDIT3, PTPN1, SDHA, HSPA5
